Paper: PMC12685561
Source: Rummagene, which extracts columns of genes from supplementary tables. Genes are given as human symbols even where the study used another organism, and not in the table's order.

Column: CCS3-19-e70056-s001.xlsx-Sheet1-Table_S1_Paraptosis-related_genes
Genes (63): CTDSP2 UQCRC1 MAP2K2 NFKB1 ATP23 RNF181 USP10 MAPK1 ITPR3 TAAR9 GPR15 DDIT3 XBP1 PPP3CA CAMK2B SSTR3 INSRR AKT1 UBE2U CDK4 CASP9 PEBP1 CASP7 CCR4 PRKACG GPR153 DSTYK TAAR5 RGR LPAR1 MARK4 MAPK14 CASP4 CSF1 MKNK2 MCU PDCD6IP HSPB8 PHB1 PRKAG3 CFD CDKN3 IGF1R TNFRSF19 LCK CASP3 HSPA5 HACD2 PI4KB SSTR5 G6PC2 ADGRG1 TNK2 PDCD5 ERN1 RYR1 NT5C ATF6 TP53 EIF2S1 RYR2 MAPK8 MYLK

Column: CCS3-19-e70056-s002.xlsx-Sheet1-Table_S2_Univariate_Cox_regression_analysis_revealed_12_genes_were_associated_with_prognosis_of_patients_in_TCGA-BRCA_cohort
Genes (11): DSTYK MAPK1 ADGRG1 PDCD6IP GPR153 NT5C LCK USP10 ATF6 MAPK14 HSPB8

Column: CCS3-19-e70056-s003.xlsx-Sheet1-Table_S3_Multivariable_Cox_regression_analysis_revealed_6_genes_were_associated_with_prognosis_of_patients_in_TCGA-BRCA_cohort
Genes (5): HSPB8 NT5C USP10 LCK GPR153
